Paper: PMC13460415
Source: Rummagene, which extracts columns of genes from supplementary tables. Genes are given as human symbols even where the study used another organism, and not in the table's order.

Column: ADVS-9999-e77110-s002.docx-0-Gene_Symbol; ADVS-13-e77110-s001.docx-0-Gene_Symbol
Genes (80): ACADVL ACTB ALB ALDH3A2 ARCN1 ATP5F1A ATP5F1B CALR CCT2 CCT4 CCT5 CCT6A CCT8 CLPX DARS1 DCD DDX39A DIRAS2 DLD DLST EEF1A1 ENO1 EP300 ETFA FKBP4 FLG2 FMNL3 FUS G3BP1 G3BP2 GAPDHS GFM2 GLS GPI GSR H1-3 H1-6 HBB HNRNPH1 HNRNPK HNRNPL HRNR HSP90AB1 HSPA9 HSPD1 IMPDH2 KARS1 LCN1 MTF1 MYH14 MYH4 MYH9 NNT NONO ORM1 OXCT1 P4HB PDIA3 PDIA6 PHGDH PKM PNKP PSMC1 PTBP1 RPL4 SERBP1 SHMT2 SPTBN4 SQOR SSB SUCLG1 TCP1 TFG TRIM21 TUBA1B TUBB TUBB4B UBA52 UGDH YBX3

Column: ADVS-9999-e77110-s002.docx-3-Primers; ADVS-13-e77110-s001.docx-3-Primers
Genes (14): AR ATP7A ATP7B DLAT FDX1 KLK3 MT1E MT2A MTF1 SLC31A1 STEAP1 STEAP2 STEAP3 STEAP4

Column: ADVS-9999-e77110-s002.docx-5-Primers; ADVS-13-e77110-s001.docx-5-Primers
Genes (8): MT1E MT1F MT1M MTF1 SLC31A1 STEAP1 STEAP2 STEAP4
